Paper: PMC10912186
Gene lists read by software from the paper's tables and supplementary files (Rummagene). Names were converted to human gene symbols, whatever the organism studied; row order is not kept.

Column: Table_1.docx-0-Primary_antibody
Genes (7): LATS1, LATS2, MST1, PRMT1, PRMT5, STK3, YAP1
